Paper: PMC8714715
Gene lists read by software from the paper's tables and supplementary files (Rummagene). Names were converted to human gene symbols, whatever the organism studied; row order is not kept.

Column: advancesADV2021005171-suppl2.xls-Table_S5-Gene_symbol
Caption: Click here for additional data file
Genes (48): JAK2, CD28, BRAF, SIK3, ARID1A, EZH2, CD274, KRAS, PRKCQ, NOTCH1, RARA, CD58, BCOR, JAK3, DNMT3A, CXCL12, SMARCB1, IDH2, CARD11, EFHC1, NRAS, DDX3X, RHOA, TET2, ICOS, EPHB6, ARID1B, IRF4, ATM, MTOR, PLCG1, STAT3, ZEB1, TP53, MAPK1, TNFRSF1B, CDKN2A, TSC1, FOXM1, PTPRN2, CAVIN1, VAV1, SYK, STAT5B, JAK1, NCOR1, SMARCA4, PRKCB
